Source: Rummagene, which extracts columns of genes from supplementary tables. Genes are given as human symbols even where the study used another organism, and not in the table's order.

Genes (9): CSRP3, EYA4, LDB3, LMNA, SCN5A, SGCB, TCAP, TNNT2, TTN
Column: 1750-1172-1-27.nxml--Locus
Caption: clear evidence of Mendelian segregation of disease phenotype. FDC is a heterogeneous entity (Table **2**)  Known Familial Dilated Cardiomyopathy (FDC) genes and their OMIM referencesTNNT2TNNC1TTNDESPLNVCLMYBPC3CSRP3MYH7ACTCTPM1TCAPLDB3ABCC9TNNI3DMDLMNASGCDSGCBSCN5ATAZDTNAEYA4DSP

Genes (23): ABCC9, ACTC1, CSRP3, DES, DMD, DSP, DTNA, EYA4, LDB3, LMNA, MYBPC3, MYH7, PLN, SCN5A, SGCB, SGCD, TCAP, TNNC1, TNNI3, TNNT2, TPM1, TTN, VCL
Column: 1750-1172-1-27.nxml--Gene_symbol

Paper: PMC1559590
